Paper: PMC10174761
Source: Rummagene, which extracts columns of genes from supplementary tables. Genes are given as human symbols even where the study used another organism, and not in the table's order.

Column: tcr-12-04-717.nxml--S100_protein_family; tcr-12-04-717.nxml--S100_family
Caption: expression levels of both S100s and PD-1, PD-L1 in HNSCC were analyzed (Figure S5A,S5B). **Table 2**  Correlation of S100 family members with PD-1 and PD-L1 of HNSCC patientsS100A1S100A2S100A3S100A4S100A5S100A6S100A7S100A8S100A9S100A10S100A11S100A12S100A13S100A14S100A16S100BS100PS100ZS100A7A
Genes (19): S100A1, S100A10, S100A11, S100A12, S100A13, S100A14, S100A16, S100A2, S100A3, S100A4, S100A5, S100A6, S100A7, S100A7A, S100A8, S100A9, S100B, S100P, S100Z
